Paper: PMC10790717
Gene lists read by software from the paper's tables and supplementary files (Rummagene). Names were converted to human gene symbols, whatever the organism studied; row order is not kept.

Column: supplementary_table_2_bbad417.xlsx-Table_2-Supplementary_Table_2_Cell_type_markers_Each_cell_type_contains_50_marker_genes
Genes (241): ACSBG1, ACSL6, ADARB2, AGT, AIF1, ALDH1L1, ALDOC, ALOX5AP, ANLN, APOD, AQP4, ASPA, ATP13A4, ATP1A2, ATP1B2, BCAS1, BCL2A1, BLNK, BMPR1B, BRINP3, C1QA, C1QB, C1QC, C3AR1, C5AR1, CA14, CALB2, CCL2, CCL3, CCL4, CD14, CD53, CD83, CD84, CD86, CHGB, CHRDL1, CLDN10, CLDN11, CLSTN2, CLU, CMTM5, CNP, CNR1, CNTN1, CNTN2, CNTNAP2, CRYAB, CSF1R, CSF3R, CSMD3, CSPG4, CTSS, CX3CR1, DIO2, DLX1, DSCAM, EDIL3, EDNRB, ELAVL2, ELOVL2, ENPP2, ENPP6, ERBB3, ERBB4, ERMN, EVI2A, F3, FA2H, FCER1G, FCGR1A, FCGR2A, FGFR3, FSTL5, GABRA1, GABRB2, GABRG1, GABRG2, GAD1, GAD2, GALNT13, GFAP, GFRA1, GJA1, GJB1, GJB6, GJC3, GLI3, GPR17, GPR183, GPR34, GPR37, GPR37L1, GPSM2, GRIA1, GRIA3, GRIA4, GRIN2A, GRM3, GSN, HAVCR2, HHIP, HPGDS, ID4, IGF1, IL10RA, IL1A, INA, ITGAM, ITGB8, KCNC2, KCNQ5, KIT, KLK6, LAPTM5, LGI3, LHFPL3, LPAR1, LPCAT2, LRRN1, LRRTM3, LUZP2, LY86, MAG, MAL, MAP6D1, MATN4, MBP, MEGF11, MLC1, MMP16, MOBP, MOG, MPEG1, MYRF, MYT1, MYT1L, NCAN, NCKAP1L, NELL1, NEU4, NFASC, NPY, NRIP3, NRXN3, NTSR2, NXPH1, OLIG1, OPALIN, P2RY12, P2RY13, PAX6, PCDH15, PDGFRA, PENK, PEX5L, PLEK, PLEKHB1, PLEKHH1, PLLP, PLP1, PLPP3, PLPPR5, PNLIP, PNOC, PPP1R3C, PRKCQ, PSD2, PTAFR, PTGDS, PTPRC, PTPRZ1, QDPR, RAB3B, RAB3C, RELN, RFX4, RGS1, RHOH, RLBP1, ROBO2, RORB, S1PR1, S1PR5, SCG2, SCN2A, SDC4, SELPLG, SEMA3D, SEMA5A, SEPTIN4, SEZ6L, SFXN5, SHC4, SLA, SLAIN1, SLC14A1, SLC15A2, SLC1A2, SLC1A3, SLC25A18, SLC2A5, SLC39A12, SLC4A4, SLC6A11, SLC7A11, SLCO1C1, SNAP25, SOX10, SOX6, SOX9, SPHKAP, SST, ST18, STK32A, STMN2, SULF2, SUSD5, SYNPR, SYT1, SYT4, TAC3, TF, TLR2, TLR7, TMEFF2, TMEM125, TMEM130, TMEM255A, TMEM255B, TNR, TREM2, TUBB4A, TYROBP, UGT8, VCAN, VIP, VSNL1, VSTM2A, XYLT1, ZMAT4

Column: supplementary_table_4_bbad417.xlsx-Table_4_1-Unnamed_5
Genes (19): CLU, CNTNAP2, CSMD3, CX3CR1, GAD1, GRIN2A, HAVCR2, MYT1L, NCKAP1L, NRXN3, P2RY12, PCDH15, PLP1, PTPRZ1, ROBO2, SLC1A2, SLC4A4, SNAP25, SYT1

Column: supplementary_table_5_bbad417.xlsx-Table_5_1-Unnamed_5
Genes (14): CNTNAP2, CSMD3, CX3CR1, DSCAM, GRIN2A, LAPTM5, P2RY12, PLP1, PTPRC, PTPRZ1, SLC1A2, SLC4A4, SYT1, XYLT1

Column: supplementary_table_9_bbad417.xlsx-Table_9-Supplementary_Table_9_Disease_risk_genes
Genes (76): ABCA1, ABCA7, ABI3, ACE, ADAM17, ADAMTS1, ANK3, ANKH, APH1B, APP, BCKDK, BIN1, BLNK, CASS4, CD2AP, CLNK, CLU, COX7C, CR1, CTSB, CTSH, DOC2A, EED, EPDR1, EPHA1, FERMT2, FOXF1, GRN, HLA-DQA1, HS3ST5, ICA1, IDUA, IL34, INPP5D, JAZF1, KLF16, LILRB2, MAF, MINDY2, MME, MS4A4A, MYO15A, NCK2, PLCG2, PLEKHA1, PRDM7, PRKD3, PTK2B, RASGEF1C, RBCK1, RHOH, SCIMP, SEC61G, SHARPIN, SIGLEC11, SLC24A4, SLC2A4RG, SNX1, SORL1, SORT1, SPDYE3, SPI1, SPPL2A, TMEM106B, TNIP1, TPCN1, TREM2, TREML2, TSPAN14, TSPOAP1, UMAD1, UNC5CL, USP6NL, WDR12, WDR81, WNT3

Column: supplementary_table_9_bbad417.xlsx-Table_9-Unnamed_1
Genes (115): ACHE, ADCY3, ADNP, AFF2, AGAP2, AKAP9, ANK2, ANKRD11, APH1A, ARID1B, ASH1L, ASXL3, BCL11A, BTRC, CACNA2D3, CAPN12, CCIN, CCSER1, CHD2, CHD8, CIC, CLASP1, CMPK2, CNOT3, CTCF, CTTNBP2, CUL3, DDX3X, DIP2C, DNMT3A, DPP3, DSCAM, DYNC1H1, DYRK1A, ERBIN, ETFB, FAM47A, FBXO11, FOXP1, GABRB3, GIGYF1, GIMAP8, GRIA1, GRIN2B, ILF2, INTS6, KATNAL2, KDM5B, KDM6A, KDM6B, KMT2A, KMT2C, KMT2E, KMT5B, MECP2, MED13, METTL26, MFRP, MLANA, MYO5A, MYT1L, NAA15, NCKAP1, NEXMIF, NLGN3, NLGN4X, NR3C2, NRXN1, NUAK1, P2RX5, PAX5, PCDH11X, PCM1, PHF2, PHF3, PLCD4, POGZ, PRB4, PRKAR1B, PTEN, PTK7, PTMS, PYHIN1, RANBP17, RAPGEF4, RIMS1, S100G, SCN2A, SETD5, SHANK2, SHANK3, SLC6A1, SMARCC2, SMURF1, SPAST, SRSF11, SYNGAP1, TAF6, TBL1XR1, TBR1, TCF7L2, TLK2, TMEM39B, TNRC6B, TRIP12, TSLIG3C, TSPAN4, UBN2, UIMC1, UPF3B, USP45, WAC, WDFY3, ZC3H11A, ZNF559

Column: supplementary_table_9_bbad417.xlsx-Table_9-Unnamed_2
Genes (85): ADRA2A, ASXL3, BAG3, BIN3, BRIP1, BST1, C5orf24, CAB39L, CAMK2D, CD19, CHD9, CHRNB1, CLCN3, CRHR1, CRLS1, CTSB, CYRIB, DLG2, DNAH17, DYRK1A, ELOVL7, FAM171A2, FAM47E, FAM47E-STBD1, FBRSL1, FCGR2A, FGF20, FYN, GAK, GALC, GALNT17, GBF1, GCH1, GPNMB, HIP1R, HLA-DRB5, IGSF9B, INPP5F, IP6K2, ITGA8, ITPKB, KCNIP3, KCNS3, KPNA1, KRTCAP2, LCORL, LRRK2, MAP4K4, MBNL2, MCCC1, MED12L, MEX3C, MIPOL1, NOD2, NUCKS1, PAM, PMVK, RAB29, RETREG3, RIMS1, RIT2, RNF141, RPS12, RPS6KL1, SATB1, SCAF11, SCARB2, SETD1A, SH3GL2, SIPA1L2, SLC44A1, SNCA, SPPL2B, SPTSSB, STK39, SV2C, SYT17, TMEM163, TMEM175, TRIM40, UBAP2, UBTF, VAMP4, VPS13C, WNT3

Column: supplementary_table_9_bbad417.xlsx-Table_9-Unnamed_3
Genes (110): ACTRT3, ALDH16A1, ANKRD27, ARHGAP15, ARHGAP31, ARID5B, ARL11, B3GALT6, BACH2, BANK1, BLK, BLTP3A, CABP1, CAPSL, CCL17, CCL22, CD226, CD37, CD40, CD80, CLEC16A, CLNK, COQ10B, COQ5, CSNK2A2, CTLA4, ERI1, ETS1, FCGR2A, FCGRT, FLT3LG, GAK, GCA, GGA3, GRB2, HMG20A, IDUA, IFIH1, IFNA2, IFNA21, IFNA5, IFNA7, IFNB1, IKBKE, IL12RB2, IL7R, INPP5B, IQCN, IRF3, IRF7, IRF8, KIAA0040, LPP, LRRC25, LYST, MAPKAPK2, MFHAS1, MFSD6, MIF4GD, MLEC, MTF1, NAB1, NCF1, NCOA5, NEMP2, NR4A3, PDHX, POGLUT1, PPCDC, PPP6R1, PRDM1, PRSS54, PTPRC, PXK, RABGAP1L, RASGRP1, RERE, RNF4, RRAS, SCAMP2, SDF4, SETDB2, SIGLEC6, SIRPB1, SIRPB2, SIRPD, SIRPG, SLC15A4, SLC25A19, SPEF2, TBC1D2B, TCF7, TERT, TET3, TM9SF2, TMEM86B, TNIP1, TNIP2, TRAF3, TREH, UBE2B, UBE2L3, ULK3, UNC119B, WDFY4, XTBD1, YPEL5, ZFP90, ZNF365, ZPBP

Column: supplementary_table_10_bbad417.xlsx-Table_10_1-Unnamed_5
Genes (5): ANK3, APP, BIN1, INPP5D, SORL1

Column: supplementary_table_10_bbad417.xlsx-Table_10_7-Unnamed_5
Genes (5): CAMK2D, GBF1, RIMS1, SNCA, STK39

Column: supplementary_table_10_bbad417.xlsx-Table_10_10-Unnamed_5
Genes (5): DSCAM, GABRB3, GRIN2B, NLGN4X, NRXN1

Column: supplementary_table_10_bbad417.xlsx-Table_10_13-Unnamed_5
Genes (5): ARID5B, BANK1, BLK, CD40, NCF1
